Paper: PMC8745747
Gene lists read by software from the paper's tables and supplementary files (Rummagene). Names were converted to human gene symbols, whatever the organism studied; row order is not kept.

Column: ijms-23-00331.nxml--Name
Caption: (PPIA) and glyceraldehyde 3-phosphate dehydrogenase (GAPDH). Primers used for the qPCR are listed in **Table 2**  Sequences of the primers used for the qPCR. All primers were synthesized by IDT-DNA. ADM: adrénomédulline, AKT1: AKT serine/threonine kinase 1, CASP3: caspase 3, CAV2: cavéoline 2, CDK6: Cyclin-Dependent Kinase 6, CXCL1: C-X-C Motif Chemokine Ligand 1, FGF2: Fibroblast Growth Factor 2, ITGA3: integrin subunit alpha 3, ITGB3: integrin subunit beta 3, MAP3K7: Mitogen-Activated Protein Kinase Kinase Kinase 7, PDCD6: Programmed Cell Death 6, PHB2: prohibitine 2, PTPRJ: Protein Tyrosine Phosphatase Receptor Type J, ROBO2: Roundabout Guidance Receptor 2, TP53INP1: Tumor Protein P53 Inducible Nuclear Protein 1, VASH1: Vasohibin 1, VCAM-1: Vascular Cell Adhesion Molecule-1ADMAKT1CASP3CAV2CDK6CXCL1FGF2ITGA3ITGB3MAP3K7PDCD6PHB2PTPRJROBO2TP53INP1VASH1VCAM-1
Genes (16): ADM AKT1 CASP3 CAV2 CDK6 CXCL1 FGF2 ITGA3 ITGB3 MAP3K7 PDCD6 PHB2 PTPRJ ROBO2 TP53INP1 VASH1
